Gene lists read by software from the paper's tables and supplementary files (Rummagene). Names were converted to human gene symbols, whatever the organism studied; row order is not kept.

Genes (5): CD81, CD9, TSPAN4, TSPAN7, TSPAN9
Column: 12935_2020_Article_1353.nxml--Gene
Caption: underexpressed in gastric cancer. No other TSPAN genes with differential expression were found (Table **3**)  Significant changes of TSPANs expression in transcription level between GC and normal gastric tissues (ONCOMINE)TSPAN4TSPAN7TSPAN9TSPAN28TSPAN29

Paper: PMC7364658
